Paper: PMC5381877
Gene lists read by software from the paper's tables and supplementary files (Rummagene). Names were converted to human gene symbols, whatever the organism studied; row order is not kept.

Column: pone.0174840.s002.docx-0-Cytokine
Caption: below the lower limit of detection (LLD). These cytokines were excluded from the analysis (**S1 Table**)  Percent censored and lower limit of detection (LLD) for each cytokine.Cytokine output in which greater that 50% of the data was censored was excluded from the analysis.(DOCX)  Click here for additional data file
Genes (5): CCL2, CXCL10, IL1RN, IL17A, IL6
